Paper: PMC5844893 (part 2 of 4)
Gene lists read by software from the paper's tables and supplementary files (Rummagene). Names were converted to human gene symbols, whatever the organism studied; row order is not kept.

Column: 41598_2018_22753_MOESM19_ESM.xlsx-sigDiff_genes_BA8_vs_BA10-Gene_name
Caption: 7% of those genes were significantly affected (Fig. S6d to g and Supplementary Table **18**)  Table S18
Genes (840): ANXA2, DHX58, ZMIZ2, GRIK1, IFI6, NVL, SCRG1, HESX1, CYP4F11, MMP15, MLPH, FAM89B, XDH, MMP25, TSSK1B, KLF2, KLK1, ZNF41, VIP, TEC, TROAP, RPLP2, CBX8, H4C4, PSMA2, MGAM, B3GNT3, CEP192, CCDC85B, TNIP3, BIN2, SLC28A3, PCDHGA9, FCF1, POLL, EFHD1, MS4A1, RXFP3, PCDHGA10, TMEM176A, CA1, CCDC7, TUBB3, APOL2, SLC16A4, TCN1, MIF, CENPQ, PHLDB1, FGD2, GMFG, GLRA3, CYP46A1, KCNC2, TNS1, GSTM2, HOXC10, KLK13, YEATS4, ABCG5, TAS2R13, EPS8L1, OR52A1, MT1F, FIRRM, LCAT, HMGCS1, CSNK2B, AQP9, OTOF, ATG16L1, CCDC33, H1-4, CMAS, GPATCH2, ZFYVE21, LPA, RNASET2, KRT6B, EMILIN1, ZNF165, WDR25, FASLG, OMP, CYP1A2, NME1, G6PC1, GPR63, OPRD1, LAD1, PODNL1, MACO1, PAX8, NCR2, CHRNG, PHF14, PABPC3, ACSL4, C8G, KCNA4, MGA, CNTN1, MAP4K2, MYH1, LBP, SIGLEC15, H1-5, MUC4, MT1X, TCF7L2, HBB, ZNF442, BTNL3, RPS7, CFHR2, PCDHB3, DHX57, KCNK2, STMN1, GPS2, RPL37A, EPHA5, RPS11, CEBPB, MT1H, SPSB3, AKAP6, MUC5AC, SERPINH1, PDE6C, CHAD, TRIM10, PACSIN3, NDUFV2, TBC1D19, GGTLC1, ZNRF4, MC2R, RPS29, NCAM2, SEMA3D, ADRA1B, CALM1, LSM14B, GNG10, MAP3K10, FABP3, ABCD2, AQP2, U2AF1, ARL2, SFN, SYCP2, PRL, TUBA1C, TLL1, GSC2, GUF1, PSMA1, PLEKHH3, MYO1C, CEBPA, UPK1B, PPARG, INSL3, TTC33, IL36R, TRIM17, ZNF750, IFITM3, ZNF124, CHKB, HIRA, KLK8, RPL9, PSG6, DBT, FNTA, KIF18A, LAMP1, UBE2NL, TBXA2R, PCDH1, PRSS22, HSP90B1, IFNA4, NSUN5, P3H3, ATP6V0C, ORAI2, MYOM1, ZBED1, ZNF480, EOLA1, RPS15, BLK, DSG1, UNC93B1, GLP2R, IFNAR1, EVC, ANKRD53, KCNH1, TRIOBP, SERPINB3, FUT6, CFP, CPN1, HOXB7, PRR11, RBX1, MFAP4, RBBP5, RIBC2, ZNF93, AXIN1, LIMS2, TRAF2, IRF9, TPD52L1, KCNA3, TMSB4Y, MYBPC2, TMPRSS6, FGA, PTCRA, PNPLA2, RNPS1, CPLANE1, RIOX1, EVX1, APCS, RPS17, SLC17A4, ZNF675, SHANK1, SLC10A1, CD1A, SSX3, PGF, SNTG2, GTSE1, MVK, IVL, COL9A1, RAD50, TRMT5, PRELID3A, PCDHGB6, HOXB5, HOXC11, RRAGB, LRP1B, SLC28A1, DGKB, NDUFB8, HTR5A, H2BC17, IFITM2, ZNF134, ARHGAP1, IL13RA2, CST4, CADM3, ALOX15, FKBP1B, PSG4, H4C5, H3C1, SLC5A5, ART1, FXYD1, ZBTB7B, PUS7L, GSTM1, HLA-C, MAGEL2, ANKRD26, MVD, SLC10A3, IL2RB, FBXL8, IFNA17, HTR1A, CST5, SLC1A7, MYL4, ANKRD7, ARHGEF18, MACROH2A1, IFITM1, RHOD, YIPF4, USH2A, EPS8L3, CRYBA2, PTPN7, FXYD7, IL7, ATP8B1, OR1D2, NMU, NCAPH, SH2D3A, SELENOW, ATP6V0D1, LMF1, CSTF1, MEPE, PCTP, C8B, NDUFB2, RPS10, TPSAB1, SH2B2, IL19, PRB1, SLC4A2, NUDT1, FABP6, CLDN18, ZNF155, CNGA3, RRP9, PLCXD1, USP5, KLK3, SIDT2, BMP15, TIGD6, CTRB2, CD81, RFX1, SGCG, RPS14, SLC34A1, ZNF460, MOGAT2, TACC3, CDH9, MAPK4, ABCB7, KCNG2, CRYBB1, UBE2I, STEEP1, PDYN, FCRL2, BFSP1, GTF2F2, HLA-B, P2RY13, ZNF235, CA3, TMBIM4, GABRG3, GOLGB1, FGF4, RPL18, CEP55, H2BC15, CLPB, MCF2L2, RNASE4, EFNA4, RPAP3, MT1G, GGA1, SERPINA3, SFTPB, NHERF2, HPSE2, CEACAM6, CTSZ, RPE65, GPR52, BLZF1, MLN, MED24, CEACAM5, IL2RA, CEP290, CD79A, PAK6, CEACAM3, TAF12, H1-1, FGD6, SLC22A3, RPS15A, NDUFB4, BMP4, PLOD3, TSPAN32, C17orf75, GPR75, KRT9, TAS2R16, CCDC144A, APOH, VKORC1, MYOZ2, ZNF8, ARL6IP4, DNASE2B, KIF16B, KIR2DL3, HTR1D, CDKN1C, FSCN2, CLDN5, FGFBP1, RPS3, PODXL2, SCAND1, NUDT4, H2BC14, IFT74, RPS6KA6, NEUROG2, TFF1, CNR2, PCDHB12, SLC11A1, CFL1, ZNF154, SAMD9, KCNJ15, UGT2B4, NDUFA13, IKBKG, HOXC4, NRTN, CRYBG2, GATA4, GTF2I, WDR43, PPP1R14D, DDX43, BACH1, SCN10A, CYP3A4, HSPA4, FGF6, PTGDS, ABCB6, MMP9, PAK1IP1, H1-3, P2RY1, SNX15, BANF1, GABARAP, SLC5A3, CTRL, KIF11, TCL1A, TRPM4, HLA-A, MMP7, RASSF7, ZIC1, UTF1, PRF1, CLPS, PAX2, MXRA7, SLC4A7, NPFF, CEBPE, CPSF1, HTR2B, LIM2, RPS28, FKBP10, TAF10, POU1F1, ZNF234, CPLX3, TRIP11, IL33R, ZNF665, RPL23A, BBS1, OR2H2, ETAA1, JCHAIN, BBLN, ZNF157, SIX2, DOC2B, H2BC11, CENPE, ATP5PO, GTPBP6, COL1A1, CYP2C9, H3C3, H2BC13, KIF24, WNT6, PTPRCAP, PSMB8, DENND4A, B3GALT1, SEMA3F, BLTP3B, LRRC15, PMM2, MMP1, DND1, POLR3D, HOXB1, PROP1, INHBC, TNNC1, LFNG, RAB40A, ASMTL, NPPC, SERPINA4, MRPL41, OR3A3, IFNA7, SIGIRR, MXRA8, ITPR2, MBD3, CETN1, PPP3CC, FBXO40, DSC1, HUWE1, LIPC, FOXO4, CSRP3, CDH7, MEOX2, KRT2, PTH, NEDD8, ALPG, GFER, CD38, ZNF580, HPCAL1, H2BC3, NDC80, ZNF214, ZNF613, ZBTB6, LPP, ZNF76, PSG9, DPEP2, LCN2, POU6F2, VAMP7, TRHR, RPL39, MAPK8IP1, KLK12, S100A8, CD80, ABCA6, SLC6A7, PRKN, ARR3, TRAIP, METRN, HLA-G, TSHB, PYCR3, HLA-DPA1, SYP, TCP11L1, GNG5, A1CF, GADD45GIP1, TRPC7, TYR, PCDHB11, BCKDHA, SIGLEC6, SELP, CYP7B1, DOCK2, OR12D2, CSTB, HSD17B7, SLC22A1, CADM4, MAGEC2, RNF5, RPLP0, SLC4A10, DNAI7, RPS16, SCN9A, PGLYRP4, PGAM2, KRT7, AMOT, TAS2R3, SLFN12, JAK2, GYS2, NME7, TCIM, TAF1B, FIP1L1, SPRR1A, GAST, SURF2, SLIT1, H4C1, CDKL5, GRIN2B, FN3K, ITCH, SMG6, UBE2C, COL19A1, PUM3, E2F2, JAG2, RHAG, PRLH, MRC1, ZNF749, RBL1, KCTD17, FOXC2, CTSE, KLC1, TCF7, GPR135, SOX21, POFUT1, HOXB9, SAGE1, GRIN1, PTPRO, ZNF33B, NF1, CDKN2A, NGRN, CHRM2, GPX1, ZNF484, OASL, GP1BA, ZBBX, JUND, FGF8, NUP62CL, SLC17A1, CYP27A1, IL1RAP, KIR2DL4, CDKAL1, CLDN11, ADAMTSL2, NECTIN3, BAAT, DCHS2, CYTL1, CIDEC, AK1, PAK4, XKR8, MTMR7, PLA2G4A, SSR4, SLC27A6, H2AC8, KIAA1614, B9D2, DYNC2H1, ALDH1A2, CRYBB3, NDST2, BST1, SULT1A1, NCBP1, TNNT1, DRD4, PIGR, CYP20A1, SULT1A2, ATP5MC3, MSI1, AFAP1, NDUFB7, CCDC102B, SLC2A4, BLOC1S1, CLDN16, KRT36, OSTF1, RHOG, TRPC5, CEBPD, HLA-F, TAS2R8, ANP32D, ASF1B, PCDHB8, LRRTM4, GJB5, CD99, PDPK1, MRE11, CASZ1, INCENP, MSTN, CEACAM7, SLC13A4, RNF25, TGM2, KRT38, SLC19A1, ZNF221, GRM6, DDX11, GABRA3, FBXL4, SHBG, EDAR, NLRP3, GOLGA8A, IMPG2, IFNA2, KCNB2, PIBF1, RFPL3, GNGT1, CDH20, KLHL11, MYD88, MT2A, SUPT3H, THTPA, H4C11, CDYL, LHX3, PADI1, RNASE6, APOBEC1, TEX12, CNTN6, DNAH3, RNF2, DGKI, TNMD, PTMS, ZNF426, EPOR, LILRB3, OR2H1, ITGAE, HTN3, NBPF1, H1-2, CCDC92, SCG3, H4C8, ANKRD12, FBXW12, TIMP1, IL22, SLC12A7, KRT10, SLC9A2, RARS1, ATRNL1, SIL1, GNAS, SLC22A13, IL2RG, WFDC8, SPAM1, AKAP3, ACAN, DIABLO, FXYD3, CFHR5, PPP3R1, SEMA3B, SMC2, TRPC4, CHERP, GALR1, CYB5R3, ACKR5, ZNF549, HAND1, SLC38A4, CNTN5, PRR16, ZNF287, OR10H1, PIK3R2, IL9R, SLC35E1, NDST3, PRDM8, COX6A1, RENBP, VCPIP1, TNFRSF13B, ZNF556, LGI2, SPTBN2, RGS6, MTA2, TBX10, PPEF2, RAI1, ARHGAP11A, PRODH2, GRID2, IL26, CYP2A6, FUT7, OR10H3, ARHGEF4, ZNF257, SCGB2A1, GPRC5D, MORC1, GGT5, ZBTB25, UBASH3A, AKAP5, CAPN3, OGFOD2, HMGCS2, DDX4, GP2

Column: 41598_2018_22753_MOESM19_ESM.xlsx-ASD_up_genes-Gene_name
Caption: 7% of those genes were significantly affected (Fig. S6d to g and Supplementary Table **18**)  Table S18
Genes (1066): MGRN1, TMEM144, MAL, NDEL1, ZNF91, RANBP3, HRH3, TCTN1, CLDN10, JMJD1C, CHN2, ATP1B3, FBXO3, ABHD6, CTNNA2, ARMC6, ZNF254, HBQ1, REEP2, DLC1, GJC2, TF, RPS6KA2, SPAG9, AQP1, GRB10, CNP, PSMC2, AGPAT5, NUP133, WASHC4, PPP2R3C, PLD2, OAZ1, SNW1, RHOBTB2, PPP1R12B, RAB8B, MAP6D1, TPM1, SMARCC1, TP53BP1, TTC28, POLR2F, EIF4ENIF1, CBX7, SCN2B, HAGH, ZMYND11, MORC2, ZNF528, SEMA6A, ZNF580, GRB14, PAN2, ELP3, VPS13B, DAAM1, USP47, MGAT4C, EPHX1, CYRIB, GAS7, HOOK2, MRE11, HAPLN2, AMOTL2, MGST2, RABGGTB, DCC, NANS, TUG1, THRA, DNALI1, HSD17B4, PHACTR2, MRPS11, PHF11, SDF4, NUCLEOLIN, PAOX, GABRA1, SYPL1, RGR, NFYC, YTHDF3, GALT, ACACA, KLHL22, FUZ, TRPM3, ITGB8, NRXN2, MAP7, ADH5, MOBP, EIF3D, RIOK3, SLC38A2, HERC4, HADH, SENP7, CACYBP, MCCC1, UNC5B, PDK2, BIN3, SOX5, TM9SF2, ADAM21, PSMA3, GRAMD2B, EFHD1, SLTM, CA4, SUOX, METTL3, PKP4, GRHPR, HSPA2, HLTF, TERF2, TMEM87A, GLUL, UBE2G2, CAST, PGD, PMM1, MCTP1, GNB1, DLG2, GYG1, SPOCK3, DGLUCY, GUCY1A1, LRRC20, PTGDS, SENP3, MOSPD2, SYNE1, CACNB4, SF1, AMFR, NDRG2, CABP1, ABCC8, WWC1, SYTL2, TBC1D9B, SLC39A9, ELK1, ZNF43, GNAS, PHB1, NIPSNAP1, MAP4K2, GCAT, BCAS1, ATRNL1, ECH1, LIPT1, MAP2K4, EIF4G2, TACC2, PML, ITGA6, PPP1R9A, BCAS3, FLII, PVALB, RGS11, TRO, COL4A2, AHCY, ASRGL1, ALDH1A1, RBM6, BCR, PRPS1, MAP2K6, DPP8, BIN1, SLC4A10, SLC44A1, ARPC1B, SNX3, PLA2G4C, SLC25A40, TRAPPC3, ME3, ZFPM2, YY1AP1, GMDS, COMMD4, BDH1, PHC3, KATNA1, RHOT1, CSNK1E, TBCA, BCKDHA, ABCA2, FN3K, NAV3, IBTK, PARL, TST, GPR143, MRS2, NUDCD3, ENPP2, TSG101, RASGRP2, CYB5B, BCAR3, KHDRBS3, SSPN, ENY2, NKAPD1, TLCD3A, ANTXR1, CORO7, ASCL1, SEL1L, SLC66A2, EPHB2, EIF5A2, NAGPA, ADRA2A, HPS4, KLHDC2, DPF1, SLC13A3, ARHGAP22, MDN1, GRK6, PIP4K2C, RPS23, CCDC91, CDC25B, EPB41L2, POP4, ST3GAL4, CNTFR, C1QTNF1, PKD2, DENND1B, GALNT14, MYO1B, GDAP1L1, RHOBTB1, IL10RA, MARF1, TTLL5, HTR1A, IFIT1, CORO2A, AKAP7, HIVEP2, USP32, ZNF350, LSS, DBR1, COBL, PCDH7, ZNF224, ARHGEF10, CDKL3, PDE8A, AOPEP, ALDH3A2, NOL8, UGP2, PIPOX, CHPT1, INSIG2, SYT2, THOC1, COPA, CPLX3, SMAP1, GJB1, AKT2, CILK1, PRR14, PLD1, MYO16, AHDC1, NTSR2, APPL2, TTC4, ERCC5, SPOP, WDR47, DDX46, DGKA, SLCO1C1, NINJ2, RSAD2, SARS2, CXXC4, TOR1AIP1, SATB2, INTS1, ATP6AP2, CXXC1, FEZ1, ATG5, FBXW7, TMEM14B, STK39, NR1H3, TRMT11, PRKACB, HIPK1, GPR37, UQCRC2, PRDM11, HNRNPD, MCC, TBCB, ELF2, MAN2A2, CAMK2G, WDR6, CDKN1C, WWOX, PPFIBP2, PAQR6, RHBDL1, LHPP, RALGDS, TMEM63A, ATP6V1E1, LDB3, EDC3, DTNA, ZNF415, ASPH, SWAP70, COX11, KCNJ16, INSR, SH3PXD2A, CSRP1, RAB1A, UBN1, WASHC3, MYO10, GMEB1, DACH1, AKAP9, RNASE1, TFIP11, PARN, PTPRU, CREM, PLA2G6, TPR, APBB1, PLEKHG3, CBS, MSH6, RIPOR1, DNAJC13, FGFR1, SREBF1, LGR4, DEK, SETD4, NT5C2, CSPP1, PPP1R13L, LDB1, SGSM2, CTNNA3, ADAM15, SULF1, PSMD10, RASGRP3, CAMLG, EPHA7, GCDH, CDS2, ST18, SENP2, LPIN2, CADPS, CGGBP1, CCNK, ZDHHC13, FIBP, EMCN, GLG1, DBNDD1, ATP2B4, CBLN1, ACTR6, SVEP1, ABCA8, RNASEH2B, HSPH1, CHKB, OFD1, DDX42, ATG7, RCC1, RTN1, PRDM5, R3HDM1, TJP2, INTS8, CDC27, IRF3, EWSR1, UNKL, DRC4, TMEM186, RPP38, BPNT1, PDE1C, CASZ1, RBMX2, GPRC5B, ASF1A, RFXANK, GRIN1, PIK3C3, MYOM1, SH3TC2, KCNA1, ABLIM1, TRAP1, NCK2, VPS26A, SDHC, STK25, DMPK, SIN3B, SEMA6C, CTNNA1, B4GALT3, SYT1, ADGRB2, DNM1L, SND1, TCF12, USP46, ZNF142, ZFYVE16, PLEKHA5, ASXL1, GRAMD1C, ACADM, ABR, NCOR1, LIPE, USP22, TM4SF1, DNAJC6, UBL4A, GNPDA1, CNTN2, THYN1, MRPL42, NISCH, GEMIN4, HDGF, SFRP1, SH3YL1, MYBBP1A, IFT88, PIN1, SIRT3, TEF, PSAT1, LAMA5, PPIL6, THADA, TRAPPC2, ZNF207, RAB26, CD320, BRD8, FAIM2, MLH3, ASCC1, DCTN1, PEX1, HIF3A, RNF130, CNN3, OBSL1, MYO1D, IRAG2, RALYL, ARID4B, PLCE1, PTPRM, ALG13, SLC14A1, EHMT1, CCDC88A, EHD1, ARID1A, ASPA, APLP1, NDRG1, OPRK1, SFI1, FA2H, CLDN11, STRN4, CHD8, ADD1, TLE4, STRN, SLC6A1, SLC39A14, TSPOAP1, CDC42BPB, BCAN, MTSS1, DCBLD2, TIAL1, USP34, LRCH3, POLB, RASL11B, TRIP12, PEX5L, SMCHD1, EXOSC7, SLC35E1, MX2, GRM2, RASGRP1, TAS2R4, PRKAG1, FUBP3, ODR4, PDGFC, LRRC37A3, TBR1, SEC24C, MXI1, PTPRK, GSTM2, SLC1A6, SSX2IP, NAE1, SKAP2, AKT3, API5, SDHA, RPS5, DYNC2LI1, SEPHS1, COMT, RASAL2, PBX1, ARHGAP45, DELE1, GHRHR, TM7SF2, NQO1, AUH, MAPK10, GRIA2, BABAM2, STX8, EIF5, JMJD4, HSF4, PRC1, TMEM165, ATP1A2, THOC2, RFC1, FPGT, TRIM22, CPNE1, KLK6, UFM1, SLC7A2, CNNM1, GABRG2, TNPO2, MYO6, ADCY3, CLPB, RIT2, DDX23, CAMTA2, EIF2S3, ARL2, MBP, LARP4, KLRG1, APOE, CYREN, GABARAP, CAD, IRS1, EFR3A, MT1X, TMEM126B, EML1, GPHN, WASF1, RNF216, TPCN1, ID2, LYRM1, OGG1, TJAP1, CHFR, NRXN1, NPAT, WWP1, C21orf91, PUS7L, ZNF318, DGKD, MOCS1, GAPVD1, ASH2L, QKI, CAMK2B, ZNF532, M6PR, LSAMP, RAPGEF3, DAPK1, COG5, CADPS2, IDH3B, LRP2, ERBIN, CAMK2A, LIMA1, EIF3E, DPAGT1, NBN, LARP7, CCND3, FXYD1, HEPH, TIMP2, TOP6BL, EFEMP1, PTK2B, NR2C1, AGA, LPL, PIK3CB, DOCK5, FKTN, MNAT1, REEP5, NUP107, BSDC1, DLG1, RHOQ, ACO2, RBL2, CLASP2, FGD2, NPTX1, C2CD2, GRIA1, CNIH3, FAM107A, CALU, UBE4B, PTPN18, DMTF1, SMAD9, CD44, NKTR, MGLL, BBS1, TAF1C, QDPR, AP3M2, GPR21, LIFR, HDAC11, WWP2, CLCA4, GAB1, P2RX7, HPCA, RAB11A, BAIAP2, RBM5, MEX3D, CADM1, SPARCL1, OLIG2, CLP1, IFT38, CAMKV, SNTG1, PLD3, DIS3, HEMK2, PPIL2, PLSCR1, CCDC25, USP19, ABI2, SYNJ1, USP20, E2F3, ETS2, ZBED5, DIRAS2, RABEPK, PRKCE, PCBP4, ENDOG, RAC1, ABCE1, PRKCG, RFX5, DARS1, MYH14, RPH3A, MYRIP, NCAN, RPLP2, CPAP, PAIP2B, GLMN, WDR59, NDUFS2, TPP2, FAM110B, PTK2, FOXJ3, NEK9, SLC29A1, PRDM4, PDE4A, NSMCE4A, OPRM1, SNCA, ERMP1, SLC31A2, SDK2, ANKRD49, TRIT1, EDC4, SORD, CS, PSMC5, FAAH, EHBP1, EXTL1, XPC, ERBB4, VPS50, ATP6V0A1, NUDT6, SYMPK, OCRL, ADCY2, SEMA3A, SLPI, JAK1, PRKCSH, PTP4A3, MXRA7, TBC1D2B, YARS1, FGFR2, POLR3F, ABHD8, SLIT1, GOLGA2, FZR1, INPP4B, TOP3B, GRIN2C, PDE4D, CLTC, BMAL1, TMCC1, GAA, S100A1, NEDD4L, HIF1AN, PCBP2, LMO7, GREM1, SAFB, ECHDC2, SRPX, SIRT5, CYP2J2, PANK4, MLH1, DCUN1D2, DDX54, HTATSF1, DYNC1I1, PLCH1, RAPGEF6, RBBP7, CIAO3, CHRM5, DCUN1D4, NCKIPSD, LMTK1, ACAA1, RBM23, PICK1, MEPE, BRWD1, CDH2, PSMD7, NAT9, DCTN6, TIMM9, B3GALT2, PARP11, FCF1, POGZ, SEC31A, TRIM25, KCNIP1, SELENOP, WDR48, UBE2B, ABCF3, FRY, HLF, CYB561D2, MPHOSPH6, ITFG2, OXR1, SEMA3E, FOLH1, NONO, CBX3, NRIP2, TAX1BP1, YIPF3, UVRAG, ERBB2, MYBPC1, PTRH2, KCNIP2, PARP3, WDR41, RUSC2, TSPAN7, PPL, TMC7, SNCG, DBP, FASTKD1, APPL1, ZZEF1, ZNF688, CYLD, PSMC6, HTR1E, CEP152, SAMD4A, ATP2B1, COXFA4, ATP8A1, GSPT1, PHGDH, PRKRA, NDUFB5, KSR1, PPIA, EMX2, ITSN1, TRIM2, DNMT3A, LDHA, KIDINS220, PDE4B, FLOT2, ADGRV1, TTN, VPS41, CTDSPL, RRBP1, ITGA2, SORT1, DYNC1I2, GTF2H1, SMPD3, AGTPBP1, MTA2, APBB2, ATP2C1, SYT17, ZNF451, PAX6, PTPRD, MCM4, MPST, NDUFV1, EPHX2, TRHDE, LMO3, PDE4DIP, PDE1A, CAPN3, CCDC82, TACC1, THNSL1, PRUNE2, MYL6, ATP5ME, TMEM109, EDNRB, TFEB, CHN1, CSNK1G3, LRIG2, ITPKB, TCOF1, GSN, GPS2, ZMAT3, GOT2, MAPKAP1, MCF2L2, SCN1B, DUS4L, CLIP1, MRPL52, VDAC3, PPFIA2, NHERF2, CCL2, PTPA, WNK1, RSRC2, CCNC, NGB, MIS12, IKZF2, UBE3C, FXR1, WASHC5, CLBA1, SLC41A3, DHX9, UPF3A, AHSA1, CNOT7, EFNA1, SPG11, NADSYN1, PSMG2, TCF7L2, GPR17, GMPR2, QRICH1, CLDND1, CHD5, PTPRJ, PPCDC, NAP1L1, BAZ2B, TIAM2, TBCEL, YTHDF2, CLK3, TLE5, STK38L, MAPK8IP1, RPE, FRYL, THBS3, RAB5A, POLD3, ARSA, ILK, NASP, PLP1, MT1E, SPTBN4, MORF4L2, RCOR3, ARHGDIA, VASP, CUEDC1, RBM8A, SHMT2, PFKFB2, PDCD2, CFAP20, MYO15B, AP3D1, HDAC4, LANCL1, DEAF1, CRTAC1, ERBB3, SH3GLB2, SSB, FRMD4B, NUP214, DNMT1, WSB2, SLCO1A2, HP1BP3, PTPRT, CHCHD7, USP10, MX1, C1D, MRPL48, SLC12A2, PHF21A, FARP1, GIT1, APOLD1, SLC1A2, TTC27, FCGR2A, BRD9, DAAM2, PNPLA4, SORBS2, CPNE6, PPRC1, RANBP1, ATP8B2, NRDC, KIF13B, ADCY6, CWF19L1, ELOC, ZFP2, ADARB2, SPATA6, CD22, RTEL1, IKBKB, MCF2, CPLANE1, RNF111, ACACB, RACGAP1, FANCI, BICDL1, LY6H, EIF3B, IFRD1, SMARCE1, VPS13D, CPSF6, CNTN1, KIAA0586, RTRAF, PRMT1

Column: 41598_2018_22753_MOESM19_ESM.xlsx-ASD_susceptable_up_genes-Gene_name
Caption: 7% of those genes were significantly affected (Fig. S6d to g and Supplementary Table **18**)  Table S18
Genes (89): SPARCL1, SOX5, BAIAP2, STK39, CHKB, EHMT1, TSPAN7, SYNE1, RBM8A, DAPK1, PVALB, TERF2, DEAF1, TTN, NRXN1, PDE4B, CDC42BPB, ERBIN, RIT2, SLC1A2, GNAS, ZMYND11, LRP2, SND1, PSMD10, GALNT14, TSPOAP1, NRXN2, MAL, CTNNA3, CADM1, BIN1, LPL, DNMT3A, MCM4, MCC, BICDL1, AHDC1, ATRNL1, ERBB4, SLC4A10, VPS13B, ATP8A1, CCDC91, JMJD1C, PDE4A, SLC6A1, POGZ, DNM1L, PDE1C, THRA, GSN, GPR37, KHDRBS3, UBE3C, TBR1, DMPK, GPHN, RPS6KA2, PRUNE2, PAX6, GABRA1, GRIN1, TRIP12, SATB2, SYT17, AKAP9, PTPRT, CADPS2, OPRM1, CHD8, CD44, NUP133, TAF1C, CBS, MYO16, OCRL, TOP3B, TCF7L2, HDAC4, EML1, EPHB2, DLG1, EFR3A, BCAS1, FOLH1, XPC, KIF13B, ATG7

Column: 41598_2018_22753_MOESM19_ESM.xlsx-ASD_susceptable_down_genes-Gene_name
Caption: 7% of those genes were significantly affected (Fig. S6d to g and Supplementary Table **18**)  Table S18
Genes (185): HDAC3, RAB11FIP5, CAMK4, APBA2, WAC, DOCK10, PTK7, PLCB1, CEP290, MCM4, RNPS1, NPAS2, VLDLR, ALOX5AP, TNIP2, CACNA1C, BDNF, CACNA1H, PTPRB, NFIX, HTR7, BCKDK, CYFIP1, VIP, TCF7L2, ACE, DGKZ, DAPK1, ROBO1, NTRK3, ANKRD11, SERPINE1, PDE4A, PTPRC, VPS13B, PDE4B, GAD1, LAMC3, RAPGEF4, UBE2H, GTF2I, GPR85, CLN8, RANBP17, DLG4, MYO9B, ZBTB20, NRP2, EMSY, GRIN2A, ACHE, CACNA1G, IL1R2, NLGN3, MAOB, CSNK1D, NIPA2, TBC1D5, AFF4, ST8SIA2, HOMER1, NRXN2, KPTN, DLG1, ELP4, FABP5, HDAC4, ACTN4, GAP43, BBS4, FHIT, DEPDC5, UTRN, GABRB1, GABRQ, HERC2, F13A1, NIPBL, SYNE1, DMXL2, RIT2, BIN1, DMPK, GUCY1A2, SPARCL1, CC2D1A, DDX11, RAB2A, APP, GRIP1, AP1S2, DPP6, CACNA1D, CD44, KCNMA1, KANK1, KMT5B, THBS1, NRXN1, GRM4, EPS8, PTGS2, RORA, CDH8, YWHAE, SETD5, ICA1, EGR2, SHANK2, TCF4, ABAT, MED12, TRIP12, JARID2, RELN, UPF3B, NCKAP1, SCN5A, SMARCA2, DIP2A, ANKS1B, CDC42BPB, PCDH8, MAP2, PTEN, EPHB6, DOCK4, WNT2, MET, GABRB3, LIN7B, LRBA, ERBB4, CDKL5, ARHGAP24, PLAUR, HLA-A, ATXN7, ZMYND11, MED13L, SND1, TRIO, MBD4, MSR1, MBD1, KCNQ2, MAPK3, TGM3, TSC2, AHI1, XPC, FER, TNRC6B, CACNA1E, OGT, GABRA3, NTNG1, JMJD1C, NRXN3, GRIK3, SOX5, SMARCC2, SLC30A3, RBMS3, HMGN1, ADORA3, SHANK1, VASH1, SGSM3, CNTN5, CCDC91, HLA-B, PTPN11, TSC1, SLC25A14, P2RX5, CTNND2, CBS, GSN, NRG1, GPD2, SUCLG2, MAPK12, GRM5, MEF2C
